Paper: PMC9648056 (part 1 of 2)
Source: Rummagene, which extracts columns of genes from supplementary tables. Genes are given as human symbols even where the study used another organism, and not in the table's order.

Column: 12964_2022_991_MOESM15_ESM.xlsx-Table_S3-Unnamed_2
Genes (145): ABI3BP ACTA2 ADGRD1 AEBP1 AFAP1 AKR1B1 ALDH1A2 ANKRD13A ANTXR1 ANXA5 ANXA8 ARHGAP23 BMP2K C1S CA12 CALB2 CALD1 CAVIN1 CCN2 CCND2 CCNYL1 CDH11 CDH2 CELF2 CKAP4 CLDN11 COL12A1 COL4A1 COL4A2 COL5A1 COL5A2 COL8A1 CPA4 CRB2 CRIM1 CTNNAL1 CUX1 CXCL8 DAPK1 DHRS3 DOCK5 DPP4 DPYSL3 DRAM1 DSC3 DUSP1 EFEMP1 ENC1 EPAS1 FBLN2 FGF2 FILIP1L FLRT2 GJA1 GLIPR1 GLS GNG12 GPRC5B ICAM1 ID4 IER3 IFI6 IGFBP3 IGFBP4 IGFBP7 IL1B IL1R1 ITGA5 ITSN1 LAMA4 LAMB1 LAMC1 LENG8 LGALS1 LIF LIMA1 LOX LOXL2 LRRN4 MAF MARCKS MICAL2 MRC2 MT-ND4L MT2A MX1 MYH10 MYL9 MYLK NABP1 NAMPT NFASC NFKBIZ NHERF1 NRP2 PALM2AKAP2 PAPPA PAPSS2 PDLIM1 PDLIM5 PLAT PLIN2 PLOD2 PLS3 PODXL PRNP RAI14 RAPH1 RARRES1 RDH10 REC8 RGS5 RND3 SASH1 SCARB1 SEL1L3 SEMA5A SERPINB2 SGK1 SH2D4A SH3GLB1 SLC39A8 SLIT3 SNRNP70 SPEG STAT1 TAGLN TENM2 TGFBI THY1 TIMP1 TMEM132A TNFAIP3 TNXB TPM2 TUBA1A TXNRD1 UPK3B VCAM1 VGLL3 VMP1 VWF WNT2B WSB1 ZFP36

Column: 12964_2022_991_MOESM15_ESM.xlsx-Table_S6-Table_S6_Markers_that_define_cancer-associated_fibroblast_clusters_via_differential_expression_features_against_all_cell_types
Genes (1988): AADAC AAMDC AAMP AASDHPPT ABHD14B ABI2 ABI3BP ACAA2 ACADM ACBD6 ACO1 ACO2 ACOT9 ACP1 ACSL3 ACTA2 ACTG1 ACTL6A ACTN1 ACTN4 ACTR10 ACTR1B ADAM15 ADAM9 ADAMTS1 ADAMTS2 ADD3 ADGRD1 ADH5 ADI1 ADIRF ADM ADSL ADSS2 AEBP1 AGA AHCYL1 AHNAK AHSA1 AIG1 AIMP1 AK1 AK3 AKAP9 AKIRIN1 AKR1B1 AKR7A2 ALAS1 ALDH1A1 ALDH1A3 ALDH3A2 ALDH7A1 ALDH9A1 ALDOA ALG14 ALG2 ALG8 ALKBH5 AMZ2 ANAPC13 ANG ANGPTL4 ANKRD28 ANKRD37 ANXA1 ANXA11 ANXA2 ANXA3 ANXA4 ANXA5 ANXA7 AOPEP AP1M2 AP1S1 AP2M1 AP3S1 APEH APEX1 APLP1 APOA1 APOBEC3C APP APPL1 AQP1 ARAF ARF4 ARFIP2 ARHGAP29 ARID4B ARID5B ARL1 ARL14EP ARL16 ARL2BP ARL3 ARL4D ARL6IP5 ARMC10 ARMCX1 ARMCX3 ARPC1A ARSA ARSI ASNSD1 ASPH ASPHD1 ASS1 ATF1 ATF3 ATIC ATL3 ATP1A1 ATP1B1 ATP2B1 ATP2B4 ATP2C1 ATP5F1A ATP5F1B ATP5F1C ATP5F1D ATP6AP2 ATP6V1D ATP6V1E1 ATRAID ATRX ATXN10 AUH AZI2 B4GALT4 B4GALT7 B9D1 BABAM2 BACE2 BAD BAG2 BAG3 BAMBI BBC3 BBX BCAP29 BCAR1 BCAT1 BCL3 BCL7C BCLAF1 BDH2 BDKRB1 BET1 BEX3 BEX4 BGN BHLHE40 BIRC3 BLOC1S4 BLOC1S6 BMP1 BMP4 BNIP3 BNIP3L BOD1 BORCS7 BRD4 BRIX1 BSG BTD BTF3 BTG3 BZW1 C11orf58 C11orf96 C12orf57 C12orf75 C1D C1GALT1 C1QBP C1QTNF1 C1R C1S C1orf122 C1orf198 C1orf21 C2 C3 C5orf15 C8orf33 C8orf82 CA12 CADM3 CALB2 CALD1 CALHM2 CALM2 CALU CAMLG CAMTA1 CAPN1 CAPN2 CAPZA2 CARHSP1 CASP4 CASP6 CAST CAV1 CAV2 CAVIN1 CAVIN2 CAVIN3 CBX1 CBX3 CBX5 CBY1 CCAR1 CCDC127 CCDC174 CCDC25 CCDC47 CCDC50 CCDC51 CCDC71L CCDC80 CCDC85B CCDC90B CCDC91 CCM2 CCN1 CCN2 CCNDBP1 CCNG1 CCNI CCNL2 CCNYL1 CCS CCT2 CCT3 CCT4 CCT7 CCT8 CD151 CD164 CD200 CD248 CD320 CD46 CD59 CD63 CD82 CD99 CDC123 CDC16 CDC37L1 CDC42EP1 CDC42EP2 CDC42EP4 CDC50A CDH11 CDIPT CDK16 CDK4 CDK7 CDKN1A CDKN1C CEBPD CELF2 CEMIP CENPW CEP15 CERCAM CETN2 CFAP20 CFAP298 CFAP36 CFAP410 CFAP97 CFB CFDP1 CFH CFI CFL2 CHI3L1 CHI3L2 CHIC2 CHID1 CHMP2B CHMP5 CHPF CIAPIN1 CIBAR1 CIRBP CISD1 CKAP4 CLDN1 CLEC11A CLIC3 CLIC4 CLIP1 CLN5 CLNS1A CLPP CLPTM1 CLTB CLU CMAS CMBL CMPK1 CMTM3 CNIH1 CNIH4 CNN2 CNN3 CNOT2 CNOT7 CNPY2 CNRIP1 COA3 COA4 COL18A1 COL1A1 COL1A2 COL3A1 COL5A1 COL5A2 COL6A1 COL6A2 COL8A1 COMMD6 COMMD8 COMTD1 COPA COPB1 COPB2 COPG1 COPRS COPS2 COPS3 COPS4 COPS5 COPS6 COPS7A COPS8 COPZ2 COQ4 COQ5 COQ9 COX11 COX7A2L COXFA4 CPE CPNE1 CPNE3 CPQ CPSF6 CPXM1 CRABP2 CRADD CREB3 CREB3L1 CRIP2 CRIPT CRLS1 CRTAP CRYAB CRYZL1 CSDE1 CSNK1A1 CSRP2 CTBS CTDSP2 CTHRC1 CTNNA1 CTNNAL1 CTSF CTTN CUEDC2 CUTA CUX1 CWC27 CXADR CXCL1 CXCL12 CXCL14 CXCL2 CXCL6 CYB561A3 CYB5A CYB5R1 CYB5R2 CYB5R3 CYBRD1 CYP1B1 CYREN CYSTM1 CYTH2 CZIB DAB2 DAD1 DAP DAPK3 DARS1 DAXX DCAF13 DCAF6 DCBLD2 DCN DCTD DCTN2 DCTN3 DCTN6 DCUN1D5 DDB2 DDIT4 DDOST DDRGK1 DDX1 DDX17 DDX18 DDX24 DDX5 DDX50 DDX56 DECR1 DENND10 DEPP1 DERL2 DES DEXI DFFA DGCR6L DGUOK DHPS DHRS1 DHRS7 DHRSX DHX29 DLD DLGAP4 DMAC1 DMKN DNAJA1 DNAJA2 DNAJB4 DNAJB6 DNAJB9 DNAJC1 DNAJC19 DNAJC2 DNAJC25 DNAJC30 DNAJC4 DNAJC8 DNPEP DOK5 DPAGT1 DPCD DPM1 DPP4 DPYSL3 DRAM1 DRAP1 DRG1 DSC3 DSG2 DSTN DTD1 DTWD1 DTYMK DUSP1 DUSP11 DUSP12 DUSP14 DUSP6 DUT DYNC1LI2 DYNC2I2 DYNC2LI1 DYNLL1 DYNLT1 DYNLT3 DYRK4 EAPP EBNA1BP2 EBP EBPL ECHDC2 ECI2 ECSIT EDF1 EEA1 EEF1D EEF2 EFEMP1 EFEMP2 EFNB1 EGFL6 EGLN1 EGLN2 EGLN3 EGR1 EHD2 EI24 EID1 EIF1B EIF2A EIF2AK1 EIF2B2 EIF2B3 EIF2B4 EIF2S2 EIF2S3 EIF3D EIF3E EIF3F EIF3H EIF3I EIF3J EIF3L EIF3M EIF4A3 EIF4B EIF4E2 EIF4G2 EIF5A EIF5A2 EIF5B ELOVL1 ELOVL5 ELP5 ELP6 EMC10 EMC2 EMC3 EMC4 EMC7 EMD EMILIN1 EMILIN2 EMP1 EMP2 ENO1 ENPP2 EPGN EPHX1 ERAL1 ERG28 ERGIC1 ERGIC2 ERGIC3 ERH ERI3 ERLEC1 ERO1A ERP29 ERP44 ERRFI1 ESD ETHE1 EVA1B EVA1C EWSR1 EXT2 EZR FAAP20 FADD FAH FAM110B FAM114A1 FAM120AOS FAM162A FAM177A1 FAM20A FAM229B FAM3C FAP FARSB FAS FBLIM1 FBLN1 FBLN2 FBXL5 FBXO22 FBXO25 FBXO32 FBXO9 FCMR FDFT1 FDXR FERMT2 FEZ1 FEZ2 FGF7 FH FHL1 FHL2 FIBP FILIP1L FIP1L1 FIS1 FKBP10 FKBP1A FKBP3 FLNA FLNC FLRT2 FLYWCH2 FMOD FN1 FNTA FOS FOSL1 FOSL2 FOXP1 FPGS FSCN1 FSTL1 FSTL3 FUBP1 FUCA2 FUNDC1 FUNDC2 FXR1 FXYD1 FYTTD1 G0S2 G3BP1 G6PC3 GADD45A GALK1 GALNS GALNT1 GALNT11 GALNT18 GALNT2 GAMT GAPDH GAR1 GAS1 GAS6 GASK1B GATA6 GBE1 GBP1 GBP2 GBP3 GCC2 GCLM GCNT1 GDF15 GDI2 GEMIN8 GET1 GFPT1 GFUS GGCT GGH GGNBP2 GGPS1 GINM1 GJA1 GJB2 GLB1 GLG1 GLRX2 GLRX3 GLRX5 GLS GLT8D1 GLTP GLUD1 GMFB GMPPA GMPR2 GNG11 GNG12 GNL1 GNL2 GNL3 GNPAT GOLGA4 GOLGA7 GOLGB1 GOLM1 GOLPH3 GORASP2 GOSR1 GPAA1 GPBP1 GPC1 GPC3 GPR108 GPR137 GPRC5A GPRC5B GPX7 GPX8 GRAMD1A GRHPR GRSF1 GSDMD GSDME GSKIP GSN GSTA4 GSTM3 GSTM4 GSTT1 GTF2A2 GTF2E2 GTF2F1 GTF2H5 GTPBP4 GTPBP8 GUK1 GYPC H1-0 HACD1 HACD3 HACD4 HACL2 HADHB HAND2 HARS1 HAS1 HAT1 HAUS1 HBP1 HCFC1R1 HDAC2 HDDC2 HDGF HDLBP HEBP1 HEBP2 HEG1 HERPUD1 HEXA HIBADH HIBCH HIF1A HIGD2A HIKESHI HILPDA HINT1 HMG20B HMGCL HMGN1 HMGN3 HMOX2 HNRNPA0 HNRNPA2B1 HNRNPC HNRNPD HNRNPDL HNRNPH2 HNRNPK HNRNPR HOMER3 HP HP1BP3 HPF1 HRAS HS2ST1 HSBP1L1 HSCB HSD17B12 HSD3B7 HSF1 HSP90AB1 HSPA2 HSPA5 HSPA8 HSPB1 HSPB2 HSPB7 HSPB8 HSPBP1 HSPD1 HSPE1 HTATSF1 HTRA1 HTRA2 HYAL2 HYI IAH1 ICAM1 ID1 ID2 ID3 ID4 IER3 IFI16 IFI27 IFITM2 IFITM3 IFRD2 IFT20 IFT22 IFT43 IFT52 IFT57 IFTAP IGBP1 IGF1 IGFBP2 IGFBP3 IGFBP4 IGFBP6 IGFBP7 IK IKBIP IL10 IL13RA1 IL13RA2 IL1R1 IL6 IL6ST ILF2 ILK IMP3 IMPDH2 INO80C INTS10 INTS11 IP6K2 IPO5 IQCK ISCA1 ISCU ISOC1 ISYNA1 ITFG1 ITGB1 ITIH5 ITM2B ITPA JAGN1 JAK1 JKAMP JOSD2 JUN JUNB KANK2 KATNBL1 KCNK1 KDELR1 KDELR2 KDELR3 KDSR KEAP1 KIF5B KIFBP KLF10 KLF6 KLHDC2 KLHDC3 KLK11 KMT2E KNOP1 KPNB1 KRCC1 KRT10 KRT18 KRT19 KRT8 KTN1 KYAT3 LAMA4 LAMB2 LAMC1 LAMP2 LAPTM4A LARP6 LARP7 LAYN LCMT1 LDHA LDHB LDOC1 LEPROT LEPROTL1 LGALS1 LGALS2 LGALS3 LGALS3BP LGALS8 LGI2 LHFPL6 LIMA1 LMAN1 LMAN2 LMBRD1 LMCD1 LMF2 LMNA LMO4 LOX LOXL1 LRP10 LRPAP1 LRRC41 LRRC42 LRRC59 LRRFIP1 LRRFIP2 LRRN4 LSM1 LTV1 LUC7L LUC7L3 LUM LXN LY6E LYRM1 MAD2L1BP MAF MAFF MAGED1 MAGED2 MAGEF1 MAGEH1 MALSU1 MAN1B1 MANBAL MAOB MAP1LC3A MAP2K3 MAP3K7 MAP3K7CL MAP4 MAP4K4 MAP7D1 MAP7D3 MAPK1IP1L MAPK3 MARK3 MAT2B MATR3 MBIP MBOAT7 MCEE MCFD2 MCMBP MCRS1 MCTS1 MDH1 MDK MEA1 MEAF6 MED10 MED11 MED8 MEDAG MEIS2 MELTF MESD MEST METAP2 METTL1 METTL21A METTL26 METTL5 METTL9 MFAP1 MFF MFGE8 MGARP MGAT2 MGP MGST1 MGST3 MICU2 MIF MIMS2 MINDY2 MLF1 MLF2 MLLT11 MMAB MMADHC MMD MMP14 MMP19 MMP2 MMP23B MOB4 MOCS2 MORF4L1 MORF4L2 MORN2 MOSPD3 MPG MPHOSPH10 MPHOSPH8 MPST MPV17 MPZL1 MRFAP1 MRGPRF MRPL1 MRPL10 MRPL14 MRPL15 MRPL17 MRPL18 MRPL19 MRPL27 MRPL3 MRPL32 MRPL33 MRPL36 MRPL37 MRPL39 MRPL40 MRPL42 MRPL45 MRPL50 MRPL51 MRPL9 MRPS10 MRPS18A MRPS18B MRPS2 MRPS22 MRPS23 MRPS35 MRPS6 MRPS7 MRPS9 MSLN MSRA MSRB2 MST1 MT-CO1 MT-CO3 MT-CYB MT-ND4 MT1E MT1F MT1M MT2A MTDH MTFR1L MTHFD1L MTRES1 MTSS1 MTUS1 MTX2 MUC12 MVB12A MVP MXD4 MXRA5 MXRA8 MYADM MYC MYH9 MYL12A MYL12B MYL6B MYL9 MYLK MYO1C MZT2A MZT2B N4BP2L2 NAA20 NABP1 NABP2 NACA NAE1 NAMPT NAP1L1 NARS1 NAXE NBL1 NCK1 NCOR1 NDFIP1 NDFIP2 NDN NDUFA10 NDUFA11 NDUFA5 NDUFA8 NDUFAF1 NDUFAF2 NDUFAF8 NDUFB5 NDUFB6 NDUFC1 NDUFC2 NDUFS4 NDUFS5 NDUFV1 NDUFV2 NECTIN2 NEK6 NEMF NENF NEO1 NEU1 NFE2L2 NFIA NFIC NFKBIA NFKBIZ NFYB NHERF1 NID2 NIFK NIPA2 NIPSNAP3A NIT1 NKTR NMB NME1 NME3 NME4 NME7 NMRAL1 NNMT NOB1 NONO NOP16 NPDC1 NPEPPS NPM1 NPM3 NQO1 NR1H2 NRBP1 NSD3 NSMCE1 NSMCE3 NSRP1 NT5C NT5C3B NT5DC1 NUCB2 NUCKS1 NUDCD2 NUDT5 NUDT9 NUP37 NUP54 NUTF2 OAT OBSL1 OCIAD1 OCIAD2 ODC1 ODF2L OGFOD3 OLA1 OLFML3 OPTN ORMDL3 OS9 OSBPL1A OSBPL9 OSR1 OST4 OSTC OSTM1 OXA1L P3H1 P3H4 P4HA1 P4HA2 P4HB P4HTM PABPC1 PABPN1 PAICS PAIP1 PAK1IP1 PAM PAPPA PAPSS1 PAPSS2 PARK7 PARVA PBDC1 PBX1 PCBP1 PCBP2 PCNA PCNP PCOLCE PDCD4 PDCD6 PDE4DIP PDHB PDIA3 PDIA4 PDIA5 PDIA6 PDLIM1 PDLIM2 PDLIM3 PDLIM4 PDLIM5 PDLIM7 PDPN PDZD11 PDZK1IP1 PEA15 PEBP1 PEF1 PELO PERP PES1 PEX13 PEX2 PFN2 PGK1 PGM1 PGM2 PGM3 PGRMC1 PGRMC2 PHACTR2 PHAX PHB2 PHF20L1 PHF23 PHGDH PHLDA1 PHLDA2 PHLDA3 PHPT1 PHTF1 PHYH PHYHD1 PIGC PIGF PIGH PIGK PIGT PIGX PIH1D1 PIM1 PIM3 PKIG PKM PLA2G12A PLA2G2A PLAAT3 PLAAT4 PLAGL1 PLAT PLIN2 PLIN3 PLK2 PLK3 PLOD1 PLOD2 PLOD3 PLP2 PLPP1 PLRG1 PLS3 PLXDC2 PLXNB2 PMAIP1 PMF1 PMM1 PMP22 PMPCA PMPCB PNISR PNPLA2 PNPLA4 PNPLA8 PNRC1 PODN POLD2 POLD4 POLDIP2 POLR1C POLR1F PON2 PPA2 PPDPF PPFIBP1 PPHLN1 PPIB PPIC PPIE PPIL4 PPP1CB PPP1R12A PPP1R15A PPP2CA PPP2CB PPP2R1A PPP2R2A PPP4R2 PRAF2 PRCC PRCP PRDX2 PRDX3 PRDX4 PRDX5 PRDX6 PRG4 PRKAG1 PRKAR1A PRKRA PRMT1 PRNP PROCR PROS1 PRPF18 PRPF31 PRPF40A PRPSAP1 PRRC1 PRRC2C PRRX2 PRSS23 PSMA1 PSMA2 PSMA4 PSMB1 PSMB5 PSMB7 PSMC2 PSMC3 PSMC5 PSMC6 PSMD1 PSMD2 PSMD3 PSMD6 PSMD8 PSMG1 PSMG2 PSMG4 PTGDS PTGER3 PTGIS PTGR1 PTMA PTMS PTOV1 PTP4A1 PTP4A2 PTRHD1 PTS PUM3 PWP1 PXMP2 PYCR1 QDPR QPRT QSOX1 QTRT1 R3HCC1 RAB11A RAB11B RAB11FIP1 RAB13 RAB14 RAB18 RAB1A RAB27A RAB2A RAB31 RAB34 RAB5A RAB6A RAB8B RAB9A RABAC1 RABEPK RABGGTB RACK1 RAD21 RAD23B RAD50 RALA RALBP1 RAMP1 RAMP2 RANBP1 RARRES1 RARRES2 RARS1 RARS2 RBBP7 RBCK1 RBFOX2 RBM23 RBM25 RBM3 RBM7 RBMS1 RBMX RBP4 RBPMS RCAN2 RCHY1 RCN1 RCN2 RCN3 RDH10 RDH14 RDX REC8 RECK RER1 REST REXO2 RGS3 RGS4 RHBDD2 RHBDD3 RHOB RHOC RHOD RHOU RIC8A RIDA RING1 RIPK2 RND3 RNF10 RNF11 RNF115 RNF167 RNF24 RNFT1 RNH1 RO60 ROGDI ROR1 ROR2 RPF1 RPL10A RPL11 RPL12 RPL13 RPL14 RPL15 RPL19 RPL23 RPL23A RPL24 RPL26 RPL26L1 RPL27A RPL28 RPL29 RPL31 RPL32 RPL34 RPL35A RPL36 RPL4 RPL5 RPL7A RPLP0 RPLP1 RPN2 RPP25 RPS12 RPS13 RPS14 RPS18 RPS19 RPS2 RPS27L RPS3 RPS4X RPS5 RPS6 RPS7 RPS8 RPS9 RRAGA RRAGC RRAS RRAS2 RRBP1 RSF1 RSL1D1 RSL24D1 RSPRY1 RSU1 RTL8A RTL8C RTN4 RTRAF RUVBL1 RUVBL2 RWDD1 RXYLT1 S100A10 S100A13 S100A16 S100A6 SAE1 SAMM50 SARAF SBDS SBSN SCAMP3 SCARB2 SCCPDH SCFD1 SCOC SCP2 SCYL1 SDAD1 SDC2 SDF2 SDF4 SDHA SDHD SEC11A SEC13 SEC22C SEC23A SEC31A SEC61A1 SEC61B SEC61G SEC62 SEC63 SELENBP1 SELENOM SELENOP SELENOS SELENOW SERBP1 SERINC1 SERINC3 SERPINB2 SERPINE1 SERPINE2 SERPING1 SERPINH1 SERTAD1 SERTAD3 SET SEZ6L2 SF3B1 SF3B2 SF3B6 SGCB SGCE SGK1 SH2D4A SH3GLB1 SHC1 SHISA4 SHMT2 SIGIRR SIL1 SKIC8 SKP1 SLBP SLC10A3 SLC12A8 SLC16A1 SLC20A1 SLC25A1 SLC25A3 SLC25A4 SLC25A6 SLC2A4RG SLC30A5 SLC35B2 SLC35F5 SLC35H1 SLC38A2 SLC39A1 SLC39A13 SLC39A3 SLC39A6 SLC39A7 SLC39A8 SLC40A1 SLC43A2 SLC50A1 SLC52A2 SLC66A3 SLC67A1 SLC71A1 SLC75A1 SLC9D1 SLCO3A1 SLIT3 SLPI SLTM SMAD2 SMARCA1 SMARCA2 SMARCB1 SMARCE1 SMC2 SMC3 SMIM14 SMIM19 SMIM20 SMIM30 SMOC2 SMPD1 SMTNL2 SMYD2 SMYD3 SNAI2 SNAPC1 SNCG SND1 SNF8 SNRNP27 SNRNP40 SNRNP70 SNU13 SNUPN SNW1 SNX10 SNX17 SNX21 SNX4 SNX6 SNX7 SNX9 SOCS3 SOD2 SOD3 SON SORBS3 SOX4 SPAG16 SPAG7 SPARC SPART SPATS2L SPCS2 SPHK1 SPON2 SPOP SPPL2A SPR SPRY1 SPSB1 SPTAN1 SPTBN1 SPTSSA SQLE SQSTM1 SREK1 SRI SRP14 SRP54 SRP68 SRP9 SRPRA SRPRB SRSF11 SRSF4 SRSF9 SSB SSR1 SSR2 SSRP1 ST13 ST3GAL1 ST3GAL5 ST6GALNAC6 STAT3 STAU1 STEAP1 STING1 STK16 STK25 STMP1 STN1 STOM STOML2 STRAP STUB1 STX4 SUB1 SUCLA2 SUCLG1 SUCLG2 SUGT1 SULF2 SULT1A1 SUMF1 SUMF2 SUMO1 SURF4 SVEP1 SYAP1 SYF2 SYNCRIP SYNGR1 SYPL1 TADA3 TAF10 TAF11 TAF1D TAFA3 TAGLN TAGLN2 TANK TAP1 TARS1 TAX1BP1 TAX1BP3 TBC1D1 TBCA TBPL1 TCEA1 TCEA2 TCEA3 TCEAL1 TCEAL2 TCEAL3 TCEAL4 TCEAL8 TCEAL9 TCF25 TCTN1 TCTN3 TDO2 TENT5A TEX264 TFG TGFB1 TGFB1I1 TGFB3 TGFBI TGIF1 THAP7 THBS2 THG1L THOC2 THOC6 THRAP3 THY1 THYN1 TIAL1 TIMM13 TIMM17A TIMM21 TIMM22 TIMM23 TIMMDC1 TIMP1 TIMP2 TIMP3 TIPRL TJP2 TLCD5 TLE1 TM2D1 TM2D3 TM4SF1 TM9SF2 TM9SF3 TMBIM4 TMCO1 TMED1 TMED10 TMED2 TMED3 TMED7 TMED9 TMEM101 TMEM106B TMEM11 TMEM115 TMEM123 TMEM126B TMEM138 TMEM141 TMEM147 TMEM14A TMEM14B TMEM14C TMEM165 TMEM176A TMEM176B TMEM179B TMEM18 TMEM200A TMEM203 TMEM205 TMEM223 TMEM237 TMEM242 TMEM243 TMEM256 TMEM39A TMEM42 TMEM43 TMEM45A TMEM50A TMEM54 TMEM59 TMEM87A TMEM9 TMEM91 TMEM98 TMF1 TMUB1 TMX1 TMX2 TMX4 TNFAIP6 TNFRSF10B TNFRSF11B TNFRSF12A TNFRSF1A TNFRSF21 TNFRSF9 TNIP1 TOMM20 TOMM22 TOMM7 TOR1A TOR1AIP2 TP53I13 TP53I3 TP53RK TPBG TPD52L1 TPGS1 TPI1 TPM1 TPM2 TPM4 TPR TPST1 TPT1 TRAF3IP2 TRAF4 TRAM1 TRAPPC2L TRAPPC4 TRIAP1 TRIP6 TRNT1 TRUB2 TSC22D1 TSC22D4 TSEN15 TSEN34 TSFM TSG101 TSN TSPAN3 TSPAN31 TSPAN4 TSPAN5 TSPAN6 TTC3 TUBA1A TUBA1C TUBB TUBB2A TUBB4B TUBB6 TUBG1 TUFM TUSC1 TUSC3 TWSG1 TXN TXNDC15 TXNDC9 TXNL1 TXNRD1 TYMS UAP1 UBA2 UBA3 UBA5 UBB UBE2D3 UBE2E2 UBE2E3 UBE2H UBE2I UBE2J2 UBE2R2 UBE2V2 UBL7 UBTD1 UBXN2A UBXN4 UBXN6 UFSP2 UGCG UGDH UGP2 UNC50 UPK1B UPK3B UQCRC2 URM1 UROD UROS USO1 USP11 USP14 USP16 USP48 UTP11 UXS1 UXT VAPA VASN VCAM1 VCF2 VCP VDAC1 VGLL4 VIM VKORC1 VNN1 VPS25 VPS37A VPS51 VPS72 VSIR VTA1 VTN WASHC3 WBP11 WBP4 WDR1 WDR13 WDR18 WDR41 WDR45 WDR46 WDR54 WIPI2 WSB1 WT1 WTAP XPNPEP1 XRCC6 XRN2 YBX3 YIF1A YIPF2 YIPF3 YIPF4 YIPF5 YIPF6 YME1L1 YTHDF2 YWHAE YWHAQ YY1 ZCRB1 ZDHHC16 ZDHHC3 ZDHHC4 ZDHHC6 ZFAND1 ZFAND5 ZFAND6 ZFP36 ZFP36L1 ZFP36L2 ZFPL1 ZFR ZFTRAF1 ZFYVE21 ZMPSTE24 ZNF146 ZNF148 ZNF207 ZNF22 ZNF226 ZNF32 ZNF503 ZNF580 ZNHIT1 ZSWIM7

Column: 12964_2022_991_MOESM15_ESM.xlsx-Table_S6-Unnamed_2
Genes (2386): AAGAB AAMDC AAMP AARS1 ABCB8 ABCD4 ABCE1 ABCF2 ABHD16A ABI2 ABI3BP ACAA1 ACAA2 ACAD8 ACAD9 ACADS ACADVL ACBD6 ACIN1 ACO1 ACO2 ACOT2 ACOT7 ACOT9 ACSL3 ACSL4 ACTA2 ACTG1 ACTN1 ACTN4 ACTR10 ACTR1B ACTR3 ADAM10 ADAM15 ADAM9 ADAMTS1 ADAMTS2 ADAMTS9 ADD3 ADGRD1 ADH5 ADI1 ADIRF ADPRS ADSL AEBP1 AFAP1 AFDN AFG3L2 AGBL5 AHCYL1 AHNAK AHNAK2 AHSA1 AIFM1 AIFM2 AIMP2 AK1 AK4 AKAP12 AKAP9 AKR7A2 ALAS1 ALDH18A1 ALDH1A2 ALDH1A3 ALDH1B1 ALDH6A1 ALDH7A1 ALDH9A1 ALDOA ALG1 ALG2 ALG8 ALKBH2 ALKBH4 ALKBH5 AMD1 AMOTL2 AMPD2 AMZ2 ANAPC2 ANGPTL1 ANGPTL2 ANGPTL4 ANKLE2 ANKRD13A ANKRD13C ANKRD17 ANKS3 ANP32E ANTXR1 ANTXR2 ANXA1 ANXA11 ANXA2 ANXA3 ANXA4 ANXA5 ANXA6 ANXA7 AOPEP AP1G2 AP1M1 AP1M2 AP1S1 AP1S3 AP2B1 AP2M1 AP3D1 AP4M1 AP5M1 APEH APEX1 API5 APLP1 APMAP APOA1 APOBEC3B APOL1 APOO APP APPBP2 APPL2 AQP1 ARAF ARF1 ARF4 ARF5 ARHGAP12 ARHGAP29 ARHGAP5 ARID5B ARL1 ARL14EP ARL16 ARL2BP ARL3 ARL4D ARL6IP1 ARMC10 ARMC9 ARMCX1 ARMCX2 ARPC1A ARPC2 ARPC5 ARPC5L ARSA ARSI ASH2L ASMTL ASPH ASPHD1 ASS1 ATAD1 ATAD3A ATF4 ATG5 ATIC ATL1 ATL3 ATP10D ATP13A3 ATP1A1 ATP1B1 ATP2B1 ATP2B4 ATP2C1 ATP5F1A ATP5F1B ATP5F1C ATP5F1D ATP5MC1 ATP5MC3 ATP6V1D ATPAF1 ATRAID ATRX ATXN10 ATXN2 AUH AXL AZIN1 B4GALT1 B4GALT2 B4GALT4 B4GALT5 B4GALT7 B9D1 BACE2 BAD BAG2 BAG3 BAIAP2L2 BAMBI BANF1 BBS2 BBX BCAR1 BCAR3 BCAS4 BCAT2 BCHE BCKDHA BCS1L BDH2 BDKRB1 BEX3 BGN BICDL1 BIN3 BIRC5 BIVM BLMH BMP1 BMP4 BMS1 BNIP3 BOLA3 BORCS7 BPNT2 BRCC3 BRD3OS BSG BTBD1 BTD BTG3 BUB3 BYSL BZW1 C11orf24 C11orf58 C12orf57 C12orf75 C17orf75 C18orf32 C19orf25 C1QBP C1QTNF1 C1QTNF6 C1R C1RL C1S C1orf198 C1orf21 C1orf53 C2 C3 C5orf15 C6orf132 C8orf33 CA11 CA12 CADM3 CALB2 CALD1 CALM2 CALU CAMK2D CANX CAP2 CAPN1 CAPN2 CAPRIN1 CAPRIN2 CARHSP1 CARS1 CARS2 CASP6 CAV1 CAV2 CAVIN1 CAVIN2 CAVIN3 CBR3 CBX1 CBX3 CBX5 CBY1 CCBE1 CCDC127 CCDC174 CCDC47 CCDC51 CCDC71 CCDC80 CCDC85B CCN1 CCN2 CCNB1 CCNB2 CCNI CCNYL1 CCS CCT2 CCT3 CCT4 CCT5 CCT6A CCT7 CCT8 CCZ1 CD151 CD164 CD200 CD248 CD276 CD320 CD59 CD82 CD99 CDC123 CDC25B CDC42BPA CDC42EP1 CDC42EP2 CDC42EP4 CDH11 CDH2 CDH3 CDH6 CDIPT CDK10 CDK16 CDK4 CDK7 CDK9 CDKN2C CDKN3 CDON CEMIP CENATAC CENPN CENPT CENPV CEP15 CERCAM CERS4 CERS5 CETN2 CFAP20 CFAP298 CFAP300 CFAP36 CFAP97 CFB CFH CFI CFL2 CHCHD2 CHCHD3 CHCHD4 CHEK2 CHI3L1 CHI3L2 CHIC2 CHID1 CHKB CHMP4B CHORDC1 CHPF CIAPIN1 CIBAR1 CISD1 CITED2 CKAP4 CKS1B CKS2 CLCC1 CLDN1 CLDN15 CLEC11A CLIC1 CLIC4 CLIP1 CLN5 CLPTM1 CLTB CLU CMAS CMBL CMKLR2 CMPK1 CMTM3 CNIH1 CNIH4 CNN3 CNOT12 CNOT7 CNPY2 CNPY4 CNTROB COA7 COBLL1 COL18A1 COL1A1 COL1A2 COL3A1 COL4A2 COL5A1 COL5A2 COL6A1 COL6A2 COL8A1 COMMD10 COMMD8 COMTD1 COPA COPB1 COPB2 COPG1 COPRS COPS3 COPS4 COPS5 COPS6 COPS7A COPS7B COPS8 COPZ2 COQ4 COQ8B COQ9 COX6A1 COXFA4 CPA4 CPE CPNE1 CPNE3 CPQ CPSF3 CPSF6 CPT2 CPXM1 CRABP2 CRADD CRAT CREB3 CREB3L1 CRELD1 CRIP1 CRIP2 CRISPLD1 CRISPLD2 CRLS1 CROT CRTAC1 CRY1 CRYAB CSDC2 CSNK1A1 CSNK2A1 CSRP2 CSTF1 CSTF2 CSTPP1 CTNNA1 CTNNAL1 CTNND1 CTSF CTSK CTSO CTTN CTU2 CUEDC2 CUL5 CUTA CUX1 CXADR CXCL1 CXCL12 CXCL14 CXCL2 CXCL6 CYB561 CYB561A3 CYB561D2 CYB5A CYB5R1 CYB5R2 CYB5R3 CYBRD1 CYCS CYP39A1 CYP7B1 CYREN CYSTM1 CYTL1 CZIB DAB2 DAD1 DAG1 DALRD3 DAP DAPK3 DAXX DBN1 DCAF13 DCAF6 DCBLD2 DCTN2 DCUN1D4 DCUN1D5 DDOST DDR2 DDRGK1 DDX1 DDX3X DDX41 DDX47 DDX49 DDX5 DDX50 DDX52 DDX56 DECR1 DECR2 DEGS1 DENND10 DENR DEPP1 DERL2 DES DESI2 DEXI DFFA DGCR6L DGUOK DHODH DHRS7 DHRS9 DHX15 DHX29 DIABLO DIAPH3 DIMT1 DIRAS1 DKC1 DKK3 DLAT DLD DLGAP4 DMAC1 DMAP1 DMKN DNAJA1 DNAJB4 DNAJB6 DNAJB9 DNAJC10 DNAJC12 DNAJC17 DNAJC22 DNAJC25 DNAJC8 DNALI1 DNPEP DOHH DOK4 DOK5 DOLK DPAGT1 DPCD DPH2 DPH5 DPH7 DPM1 DPP3 DPP4 DPYS DPYSL3 DRAM1 DRC11 DRG1 DSC2 DSC3 DSG2 DSP DST DSTN DTD1 DTWD1 DTYMK DUS3L DUSP14 DUSP6 DUT DXO DYM DYNC1LI2 DYNC2I2 DYNC2LI1 DYNLL1 DYNLT1 DYNLT2B DYNLT3 E2F6 EBNA1BP2 EBP EBPL ECD ECHDC1 ECHDC2 ECHDC3 ECHS1 ECI2 EEA1 EED EEF1A1 EEF1AKMT1 EEF1B2 EEF1G EEF2 EFEMP1 EFEMP2 EFHC1 EFNB1 EGFL6 EGFR EGLN2 EGLN3 EHD1 EHD2 EHMT2 EI24 EID1 EIF1AX EIF2AK1 EIF2B1 EIF2B3 EIF2B4 EIF2D EIF2S1 EIF2S2 EIF3A EIF3E EIF3F EIF3I EIF3J EIF3L EIF4A1 EIF4A3 EIF4B EIF4E EIF4EBP2 EIF4G2 EIF4H EIF5 EIF5A2 EIF5AL1 ELAC2 ELAVL1 ELOVL1 ELOVL5 ELP6 EMC1 EMC3 EMC4 EMC7 EMC8 EMC9 EMILIN1 EMP1 EMP2 ENAH ENC1 ENO1 ENPP2 EOLA2 EPDR1 EPGN EPHB6 EPHX1 EPN2 EPS8L2 ERAL1 ERBB2 ERCC2 ERG28 ERGIC1 ERGIC3 ERH ERI3 ERP44 ERRFI1 ETFA ETFB ETFDH ETV7 EVA1A EVA1C EVI5 EWSR1 EXOC1 EXOSC8 EXT2 EXTL2 EZR F3 F8A1 FADD FAF1 FAHD1 FAHD2A FAM110B FAM110C FAM114A1 FAM216A FAM229B FAM234A FAM3C FANCF FAP FARP1 FARSB FAS FASTKD4 FAT1 FBLIM1 FBLN2 FBN1 FBXO21 FBXO25 FBXO3 FBXO9 FBXW2 FBXW9 FCHO1 FCMR FECH FERMT2 FEZ1 FEZ2 FGFR1 FH FHL1 FHL2 FIBP FILIP1L FIP1L1 FIS1 FKBP10 FKBP14 FKBP1A FKBP1B FKBP3 FKBP7 FKBP9 FLNA FLNC FLOT1 FLRT2 FLRT3 FLYWCH2 FMOD FN3KRP FNDC4 FOSL1 FOSL2 FPGS FRAS1 FSAF1 FSCN1 FSTL1 FSTL3 FTSJ1 FUBP3 FUCA2 FUNDC2 FUS FUZ FXR1 FXYD1 FYTTD1 G3BP1 G6PC3 G6PD GALE GALK1 GALK2 GALNS GALNT1 GALNT11 GALNT18 GALNT2 GAMT GAR1 GARIN2 GART GAS1 GAS2L1 GATA6 GBE1 GBP1 GBP2 GBP3 GCAT GCLM GCNT1 GEMIN8 GET1 GET3 GFPT1 GFUS GGCT GGH GGPS1 GHITM GINM1 GJA1 GJB2 GLB1 GLB1L GLOD4 GLRX2 GLRX3 GLS GLT8D1 GMCL1 GMPPA GMPR GMPS GNAI1 GNB5 GNG10 GNG11 GNG12 GNL1 GNL2 GNL3 GOLGA5 GOLM1 GORASP2 GOT1 GOT2 GPAA1 GPATCH4 GPC1 GPC3 GPC6 GPHRA GPKOW GPR108 GPR137 GPR143 GPR176 GPR180 GPRC5B GPRC5C GPS1 GPS2 GPX7 GPX8 GRAMD1A GRAMD2B GRHPR GRIA2 GRSF1 GRWD1 GSDMD GSDME GSKIP GSPT1 GSTA4 GSTM3 GTF2F1 GTPBP4 GUK1 GYPC H2AZ1 HABP4 HACD1 HACD3 HACL1 HACL2 HADHA HADHB HAGHL HAND2 HARS1 HAS1 HAUS7 HBS1L HDAC10 HDAC2 HDAC7 HDDC2 HDHD5 HDLBP HEG1 HERC4 HERPUD1 HEXA HIBADH HIF1A HIGD1A HIVEP3 HMG20B HMGA1 HMGB1 HMGB3 HMGN1 HMGN2 HMGN3 HMOX2 HNRNPA0 HNRNPA1 HNRNPA2B1 HNRNPA3 HNRNPAB HNRNPC HNRNPH1 HNRNPH2 HNRNPH3 HNRNPK HNRNPL HNRNPLL HNRNPM HNRNPR HOMER3 HOXB4 HOXB7 HP HPCAL1 HPF1 HS2ST1 HSBP1L1 HSD11B1 HSD11B1L HSD17B10 HSD17B12 HSD3B7 HSF1 HSP90AA1 HSP90AB1 HSP90B1 HSPA2 HSPA4 HSPA5 HSPA8 HSPA9 HSPB1 HSPB2 HSPB7 HSPB8 HSPBP1 HSPD1 HSPE1 HSPG2 HSPH1 HTATSF1 HTRA1 HTRA2 HYAL2 HYCC1 HYI IARS1 IARS2 IBTK ICMT ID1 ID3 ID4 IDH3A IDH3B IDUA IFI16 IFITM2 IFITM3 IFRD2 IFT22 IFT38 IFT43 IFT57 IGF1 IGFBP3 IGFBP4 IGFBP6 IGFBP7 IGSF8 IKBIP IL13RA1 IL13RA2 IL17RC IL1R1 IL1R2 IL33R IL6 IL6ST ILF2 ILK IMMT IMPA1 IMPDH2 INO80C INPP1 INTS10 INTS11 INTS14 IPO5 IQCK ISOC1 ISOC2 ITFG1 ITGA3 ITGA5 ITGB1 ITGB1BP1 ITIH5 JAK1 JKAMP JOSD2 KANK2 KANSL2 KBTBD4 KCNK1 KCNK15 KCTD14 KDELR1 KDELR2 KDELR3 KDM1A KDM5B KDSR KIF1C KIF21A KIFBP KLC1 KLF3 KLF9 KLHDC2 KLHL4 KLHL5 KLK1 KLK11 KLK5 KNOP1 KPNA2 KPNB1 KRAS KRCC1 KRT18 KRT19 KRT7 KRT8 KRTCAP2 KTI12 KTN1 KYAT3 L3HYPDH LAMA4 LAMB1 LAMB2 LAMC1 LAPTM4A LARP6 LARS1 LAS1L LAYN LDHA LDHB LDLRAP1 LDOC1 LEO1 LGALS1 LGALS3BP LGALS8 LGI2 LHFPL6 LHPP LIF LIMA1 LIMCH1 LLPH LMAN1 LMAN2 LMAN2L LMCD1 LMF2 LMNA LMO4 LOX LOXL1 LPCAT4 LRATD2 LRP10 LRPAP1 LRRC41 LRRC42 LRRC59 LRRC61 LRRFIP1 LRRN4 LRWD1 LSAMP LSM1 LTBP3 LTBP4 LTV1 LUC7L LUZP1 LXN LY6E LYRM1 MACROH2A2 MAEA MAF MAFF MAGED1 MAGED2 MAGEF1 MAGEH1 MAGT1 MAN1A1 MAN1B1 MANBAL MANF MAOB MAP1B MAP1LC3A MAP3K20 MAP3K7 MAP3K7CL MAP4 MAP4K4 MAP7D3 MAP9 MAPK3 MAPK6 MARVELD1 MAST4 MATN2 MATR3 MBIP MBOAT7 MBTPS1 MCAT MCEE MCMBP MCRS1 MDH1 MDH2 MDK MEAK7 MECR MEDAG MEIS2 MELTF MESD MEST METAP2 METRN METTL1 METTL2A METTL3 METTL5 METTL9 MFAP1 MFF MFGE8 MFSD2A MGARP MGAT2 MGP MGST1 MGST2 MIB2 MICAL2 MICOS10 MIF MINDY2 MINPP1 MIS12 MIX23 MLEC MLF2 MLLT11 MLYCD MMADHC MMD MMEL1 MMP14 MMP15 MMP23B MMUT MNAT1 MOB4 MOCS2 MOK MORC4 MORF4L1 MORF4L2 MORN2 MOSPD3 MPG MPHOSPH10 MPI MPST MPV17 MPZL1 MRFAP1 MRGPRF MRPL12 MRPL14 MRPL15 MRPL17 MRPL19 MRPL3 MRPL32 MRPL36 MRPL37 MRPL38 MRPL39 MRPL4 MRPL40 MRPL53 MRPL9 MRPS10 MRPS11 MRPS17 MRPS18A MRPS2 MRPS23 MRPS24 MRPS26 MRPS33 MRPS35 MRPS7 MRPS9 MSANTD3 MSC MSMO1 MSRB3 MST1 MSTO1 MT1E MT1F MT1G MT1H MT1M MT1X MT2A MTA3 MTAP MTCH2 MTDH MTERF3 MTFP1 MTFR1L MTG1 MTHFD1 MTHFD1L MTIF2 MTMR2 MTRF1L MTRR MTUS1 MTX1 MTX2 MUC12 MUS81 MVP MXRA8 MYADM MYCBP MYG1 MYH10 MYL12A MYL12B MYL9 MYLK MYO1B MYO1C MYRF NAA20 NAALADL1 NABP1 NABP2 NAE1 NAMPT NARS1 NARS2 NAXE NBEAL1 NBL1 NCOA7 NCOR1 NDFIP1 NDFIP2 NDN NDRG2 NDUFA10 NDUFA13 NDUFA5 NDUFA7 NDUFA8 NDUFAF4 NDUFB10 NDUFB5 NDUFC1 NDUFS1 NDUFS2 NDUFS5 NDUFS8 NDUFV1 NDUFV2 NECTIN2 NEIL2 NEK6 NEK7 NENF NEO1 NEXN NFE2L2 NFIA NFIC NFIX NFYB NHERF1 NID2 NIFK NIPA2 NIPBL NIPSNAP1 NIPSNAP3A NIT2 NLRP1 NME1 NME1-NME2 NME2 NME4 NME7 NMT1 NMT2 NMU NNMT NNT NOB1 NOC2L NOL10 NOL11 NOL8 NOLC1 NOMO1 NONO NOP16 NOP2 NPDC1 NPEPPS NPM1 NPM3 NPTN NQO1 NR2F1 NRBP1 NREP NRP2 NRSN2 NSG1 NSRP1 NT5C NT5C3B NT5DC1 NT5E NTHL1 NUCB2 NUDC NUDCD1 NUDCD2 NUDT15 NUDT16L1 NUDT22 NUDT5 NUTF2 OAF OAT OBSL1 OCIAD1 OCIAD2 ODC1 ODF2 OFD1 OGFOD1 OGFOD3 OGG1 OLA1 OLFML3 OPTN ORMDL3 OSBPL1A OSBPL9 OSMR OSR1 OSTC OSTM1 P3H1 P3H4 P4HA2 P4HB P4HTM PABPC1 PABPC4 PACSIN2 PAFAH1B1 PAICS PAIP1 PAK1IP1 PALS1 PAM PAPPA PAPSS1 PARK7 PARP12 PARP3 PARVA PAWR PBX1 PCBP2 PCBP4 PCED1A PCGF2 PCLAF PCMT1 PCOLCE PCSK7 PCYOX1 PCYT2 PDAP1 PDCD6 PDCD6IP PDGFRA PDGFRL PDHA1 PDHB PDHX PDIA3 PDIA4 PDIA5 PDIA6 PDLIM1 PDLIM2 PDLIM3 PDLIM4 PDLIM5 PDLIM7 PDPN PDZD11 PDZK1IP1 PEA15 PEBP1 PEF1 PELO PERP PES1 PEX13 PFKM PFN2 PGAM1 PGAP4 PGM1 PGM2 PGM3 PGRMC1 PGRMC2 PHACTR2 PHAX PHB1 PHB2 PHF20L1 PHF23 PHGDH PHLDA1 PHLDA2 PHLDB2 PHTF1 PHYHD1 PI4KB PIERCE1 PIEZO2 PIGG PIGT PIGX PIK3C3 PINLYP PISD PITHD1 PJA1 PKIG PKM PLA2G12A PLA2G2A PLAAT3 PLAAT4 PLAGL1 PLAT PLCD1 PLEKHA1 PLEKHA4 PLEKHF1 PLEKHJ1 PLIN2 PLIN3 PLOD2 PLOD3 PLP2 PLPP1 PLPP4 PLRG1 PLS3 PLXDC2 PML PMM1 PMP22 PMPCA PMPCB PNPLA4 PNRC2 PODN PODXL POFUT2 POGLUT2 POGLUT3 POLD2 POLDIP2 POLR1C POLR1E POLR1F POLR2B POLR2C POLR2E POLR2L POLR3C POLR3D POLR3E POLR3H POMGNT1 POMZP3 PON2 POSTN PPA2 PPDPF PPFIBP1 PPHLN1 PPIA PPIB PPIC PPID PPIL4 PPME1 PPOX PPP1CB PPP1R12A PPP1R13L PPP1R14B PPP2CA PPP2CB PPP2R1A PPP2R1B PPP2R2A PPP2R5E PPP4R1 PPP4R2 PPWD1 PRAF2 PRDM4 PRDX2 PRDX3 PRDX5 PRDX6 PRELID3B PREPL PRG4 PRKAG1 PRKCI PRKRA PRMT1 PRMT5 PRMT6 PRMT7 PROCR PROS1 PRPF31 PRPF40A PRPS1 PRR9 PRRC1 PRRC2C PRSS23 PRXL2C PSEN2 PSMA1 PSMA2 PSMA5 PSMB1 PSMB5 PSMC1 PSMC2 PSMC3 PSMC5 PSMD1 PSMD14 PSMD2 PSMD3 PSMD5 PSMD6 PSMD8 PSMD9 PSME3 PSMG1 PSMG4 PTDSS2 PTGDS PTGER3 PTGIS PTGR1 PTK7 PTMA PTMS PTN PTOV1 PTP4A2 PTPN11 PTPRF PTS PTTG1 PUF60 PUM3 PWP1 PXDN PXK PXMP2 PYCR1 QDPR QNG1 QSOX1 R3HCC1 RAB13 RAB14 RAB18 RAB1A RAB29 RAB2A RAB31 RAB34 RAB6A RAB7A RAB8B RABAC1 RABEPK RAD21 RAD23A RAD23B RAD50 RAI14 RALA RAMP1 RAMP2 RAN RANBP1 RAP1B RARRES1 RARRES2 RARS1 RARS2 RASSF7 RBBP7 RBFA RBFOX2 RBL2 RBM3 RBM45 RBM4B RBM6 RBM7 RBMS1 RBMX RBMX2 RBMXL1 RBP4 RBPMS RCAN1 RCAN2 RCE1 RCN1 RCN2 RDH10 RDH14 RDX REC8 RECQL RER1 RERG REST RETSAT REXO2 RFC1 RFLNA RFT1 RFTN1 RGS16 RGS3 RGS4 RGS5 RHBDD2 RHEB RHOA RHOC RHOD RHOU RIC8A RIDA RIN1 RIOK1 RIOX2 RIPOR1 RLIG1 RNASE4 RNASEH1 RNF10 RNF11 RNF121 RNF126 RNF14 RNF170 RNF187 RNF214 RNF216 RNF24 RNF25 RNF26 RNF34 RNF5 RNF6 RNF8 RNH1 RO60 ROBO3 ROGDI ROR1 ROR2 RPL10 RPL10A RPL13A RPL15 RPL17 RPL18A RPL21 RPL22 RPL23A RPL26L1 RPL3 RPL32 RPL36A RPL39 RPL4 RPL41 RPL5 RPL6 RPL7 RPL7A RPL7L1 RPL9 RPLP0 RPN1 RPN2 RPP14 RPP21 RPP25 RPP40 RPRD1A RPRD1B RPS10 RPS15 RPS18 RPS2 RPS25 RPS26 RPS27 RPS28 RPS3 RPS3A RPS6 RPS6KA3 RPS7 RPSA RPSA2 RRAGA RRAS RRAS2 RRM1 RRP1 RRP9 RRS1 RSF1 RSPRY1 RSU1 RTCB RTKN RTL8B RTL8C RTN4 RTRAF RUVBL1 RUVBL2 RWDD4 RXYLT1 S100A10 S100A16 S100A3 S100A6 SAA1 SAA2 SAE1 SAFB SAFB2 SAMD8 SAMD9 SAMM50 SARAF SARNP SARS2 SBDS SBNO1 SBSN SCAF1 SCAP SCARB2 SCFD1 SCG5 SCO1 SCOC SCP2 SCYL1 SDC2 SDC4 SDF2 SDF4 SDHA SDHC SDHD SEC13 SEC14L2 SEC22C SEC23A SEC31A SEC61A1 SEC63 SEH1L SELENBP1 SELENOM SELENOS SELENOW SEMA3C SEMA5A SERBP1 SERGEF SERINC3 SERPINB2 SERPINB4 SERPINE1 SERPINE2 SERPING1 SERPINH1 SET SEZ6L2 SF3A2 SF3B1 SFXN4 SGCB SGCE SGK1 SGO2 SH2D4A SH3GLB1 SH3PXD2B SHC1 SHISA4 SHLD2 SHMT2 SIAE SIGMAR1 SIL1 SKIC8 SKP1 SLC10A3 SLC11A2 SLC12A8 SLC16A1 SLC16A4 SLC1A5 SLC20A1 SLC22A17 SLC25A1 SLC25A14 SLC25A17 SLC25A22 SLC25A24 SLC25A3 SLC25A4 SLC25A5 SLC25A6 SLC2A4RG SLC2A6 SLC30A1 SLC30A5 SLC30A9 SLC33A2 SLC35A2 SLC35A4 SLC35B2 SLC35B4 SLC35C1 SLC35F5 SLC35G2 SLC37A3 SLC39A1 SLC39A13 SLC39A14 SLC39A3 SLC39A6 SLC39A7 SLC39A8 SLC41A3 SLC43A2 SLC44A2 SLC4A2 SLC50A1 SLC52A2 SLC61A1 SLC67A1 SLC71A1 SLC75A1 SLC9D1 SLCO3A1 SLIT3 SLPI SMARCA1 SMARCA2 SMARCB1 SMARCC2 SMARCD3 SMARCE1 SMC2 SMC3 SMIM11 SMIM14 SMN1 SMOC2 SMPD1 SMPD2 SMTNL2 SMU1 SMYD2 SNAI2 SNAP47 SNAPC1 SNCAIP SNCG SND1 SNF8 SNRNP40 SNRNP70 SNRPA SNRPA1 SNRPE SNRPN SNUPN SNX1 SNX10 SNX13 SNX15 SNX17 SNX21 SNX4 SNX7 SNX9 SOCS2 SOCS6 SOD2 SOD3 SORBS3 SOX4 SP100 SPA17 SPARC SPART SPATA20 SPATA33 SPATS2L SPCS2 SPEG SPG7 SPON2 SPPL2A SPR SPRY1 SPSB1 SPTAN1 SPTBN1 SPTLC1 SPTSSA SQLE SRD5A3 SRGAP1 SRI SRM SRP14 SRP68 SRP72 SRP9 SRPRA SRSF1 SRSF11 SRSF3 SRSF4 SSH3 SSR2 SSRP1 SSX2IP ST13 ST3GAL1 ST3GAL5 ST6GALNAC4 ST6GALNAC6 STAMBP STAU2 STEAP1 STEAP2 STING1 STIP1 STK25 STMN1 STMN3 STMP1 STOML2 STRADB STRAP STT3A STUB1 STX18 STXBP3 SUCLA2 SUCLG1 SUCLG2 SUGT1 SULF1 SULF2 SUMF1 SUMF2 SUMO2 SUPT7L SURF4 SVEP1 SYAP1 SYCE1L SYNCRIP SYNGR1 SYPL1 TADA3 TAF15 TAF6 TAFA3 TAGLN TAGLN2 TAP1 TARS1 TAX1BP3 TBC1D1 TBC1D20 TBC1D23 TBCE TBK1 TBL2 TCEA1 TCEA2 TCEA3 TCEAL2 TCEAL3 TCEAL8 TCEAL9 TCF7L2 TCP1 TCTN1 TCTN3 TDO2 TEAD4 TECR TEX264 TFB2M TFG TFIP11 TGDS TGFB1I1 TGFB3 TGIF1 TGM1 TGM2 THAP3 THAP4 THBS3 THEM4 THOC2 THOC3 THRAP3 THUMPD3 THY1 THYN1 TIAL1 TIMM13 TIMM17A TIMM21 TIMM22 TIMM8A TIMP1 TIMP3 TINAGL1 TJP1 TJP2 TLCD5 TLE1 TM2D3 TM4SF1 TM9SF3 TMA7 TMCO1 TMED10 TMED2 TMED3 TMED7 TMED9 TMEM101 TMEM106B TMEM106C TMEM115 TMEM128 TMEM132A TMEM138 TMEM147 TMEM14A TMEM14B TMEM14C TMEM151A TMEM161A TMEM165 TMEM176B TMEM177 TMEM179B TMEM183A TMEM185B TMEM200A TMEM214 TMEM220 TMEM234 TMEM237 TMEM248 TMEM263 TMEM39A TMEM39B TMEM42 TMEM43 TMEM45A TMEM54 TMEM87A TMEM87B TMEM9 TMEM98 TMEM9B TMF1 TMLHE TMSB4X TMX2 TMX3 TMX4 TNFAIP1 TNFRSF10B TNFRSF11B TNFRSF12A TNFRSF1A TNFRSF21 TNFRSF8 TNFRSF9 TNPO1 TNXB TOB2 TOM1L1 TOMM40 TOMM5 TOR1A TOR1AIP2 TP53I11 TP53I13 TP53RK TPBG TPD52L1 TPI1 TPM1 TPM2 TPM4 TPPP3 TPR TPRA1 TRAF3IP2 TRAF4 TRAM1 TRAP1 TRAPPC2L TRIM47 TRIOBP TRIP6 TRIQK TRMT11 TRMT112 TRMU TRNT1 TRPC4AP TRUB2 TSC22D1 TSEN15 TSEN54 TSFM TSN TSPAN2 TSPAN3 TSPAN4 TSPAN5 TTC14 TTC19 TTC3 TTC8 TUBA1A TUBA1C TUBB TUBB2A TUBB4B TUBB6 TUBE1 TUBG1 TUBG2 TUFM TUSC1 TUSC3 TVP23A TVP23B TWF1 TWSG1 TXN TXNL1 TXNRD1 TXNRD2 UACA UAP1 UBA2 UBA3 UBA5 UBAP2L UBB UBE2D4 UBE2E2 UBE2E3 UBE2I UBE2J2 UBE2L3 UBE2N UBE2S UBE2V2 UBFD1 UBIAD1 UBL3 UBL7 UBLCP1 UBQLN2 UBTD1 UBXN2A UBXN4 UBXN6 UCK1 UCK2 UFSP2 UGDH UGP2 UMPS UNC50 UNG UPF3A UPK1B UPK3B UQCC1 UQCRC1 UQCRC2 UQCRFS1 URM1 UROD USO1 USP11 USP14 USP34 USP39 USP47 UST UTP11 UTP4 UXS1 UXT VAPA VARS1 VASN VCAM1 VCL VCP VDAC1 VDAC2 VEZT VIM VPS16 VPS25 VPS26B VPS37A VPS51 VRK2 VSIR VTN WARS1 WASL WDR1 WDR12 WDR13 WDR18 WDR25 WDR41 WDR43 WDR45 WDR46 WDR73 WLS WSB2 WT1 XPOT XRCC5 XRCC6 YARS2 YBX3 YDJC YIF1A YIPF2 YIPF3 YIPF5 YME1L1 YTHDF2 YTHDF3 YWHAB YWHAE YWHAH YWHAQ YWHAZ YY1 ZC2HC1A ZC3HC1 ZDHHC12 ZDHHC13 ZDHHC16 ZDHHC6 ZFAND1 ZFAND5 ZFAND6 ZFP36L2 ZFPL1 ZFYVE21 ZHX1 ZMPSTE24 ZNF146 ZNF148 ZNF24 ZNF263 ZNF32 ZNF326 ZNF395 ZNF414 ZNF503 ZNF580 ZNF593 ZNF668 ZNF7 ZNF766 ZNRD2
